Gene lists read by software from the paper's tables and supplementary files (Rummagene). Names were converted to human gene symbols, whatever the organism studied; row order is not kept.

Genes (125): A2M, ABCA7, ACE, ADAM10, AGER, AKT3, APBB1, APBB2, APH1A, APOBEC3B, APOE, APP, ARID5B, ASTN2, ATXN1, BACE1, BACE2, BECN1, BIN1, BMAL1, CALHM1, CASP3, CASP7, CASP8, CASP9, CASS4, CD2AP, CD33, CD36, CDK5, CLOCK, CLU, CNN2, CR1, CREB1, CREBBP, DDB2, DSG2, EPHA1, EPHB2, ERN1, FADD, FAS, FCGR2B, FERMT2, GAD2, GAPDH, GNAQ, GORASP1, GORASP2, GPR141, GRIN1, GRIN2A, GRIN2B, GRIN2C, GRIN2D, GSK3B, HDAC6, IDE, IL1B, INPP5D, ITPR1, ITPR2, ITPR3, LILRB2, LPL, LRP1, LRRK1, LRRK2, MADD, MAPK1, MAPK3, MAPT, MECP2, MEF2C, MME, MS4A4A, MS4A6A, MS4A6E, NCSTN, NFAT5, NME8, NOS1, NR1D1, NR1H3, NYAP1, PER2, PICALM, PIK3CA, PIWIL1, PIWIL2, PIWIL3, PIWIL4, PLAU, PLD3, POLR2E, PPARG, PRNP, PSEN1, PSEN2, PSENEN, PTGS1, PTK2B, RAI1, REST, RIN3, RYR3, SAR1A, SEC23A, SEC23B, SIRT1, SIRT6, SLC24A4, SNCA, SORL1, SOX2, SQSTM1, TERT, TFEB, TLR2, TLR4, TNF, TNFRSF1A, UBQLN1, ZYX
Column: ADVS-9-2201212-s001.xlsx-targets_and_sources-M-TPAD_model
Caption: Supporting Information  Click here for additional data file

Genes (394): A1BG, A2M, AARS1, ACE, ACTN1, ACTN4, ACTR2, ADA2, ADAMTSL2, ADGRF5, ADIPOQ, AFM, AGA, AGT, AHNAK, AHSG, AK1, AMBP, AMY2A, ANG, ANXA4, AOC3, AP1B1, APEH, APOA1, APOA2, APOB, APOC3, APOC4, APOD, APOE, APOF, APOH, APOL1, APOM, APP, ARHGAP18, ARPC1B, ASAP2, ATIC, ATRN, AZGP1, B3GNT2, BIN2, BLMH, BST1, BTD, BUB3, C1QA, C1QC, C1R, C1RL, C1S, C3, C4A, C4BPA, C5, C6, C7, C8A, C8B, C8G, C9, CA1, CACYBP, CALCOCO2, CALD1, CALM1, CALR, CAPN1, CARMIL1, CAT, CCS, CCT2, CCT3, CCT4, CCT7, CD109, CD163, CD5L, CD84, CDH1, CDH17, CDH2, CDH5, CETP, CFB, CFH, CFHR1, CFI, CFP, CHAD, CHI3L1, CHIT1, CHL1, CIRSR, CLEC3B, CLGN, CLTA, CLTC, CNDP1, CNN2, CNST, CNTN3, CNTN4, COL1A1, COL6A1, COL6A3, COLEC11, CORO1C, COTL1, CP, CPA1, CPN1, CPN2, CPQ, CR2, CRLF3, CRTAC1, CRYZ, CSF1R, CSPG4, CSRP1, CTBS, CTSD, CTSZ, CTTN, DAAM1, DAPP1, DCTN1, DIAPH1, DLGAP5, DMD, DPP4, DSC2, DSG2, DTD1, DYNC1H1, ECM1, EEF2, EFEMP1, ENPP2, ENTPD5, ERAP1, ERAP2, F10, F12, F13A1, F2, F5, F8, F9, FAF2, FAM161A, FASN, FCGBP, FCN1, FCRL5, FERMT3, FETUB, FGA, FGL1, FGL2, FHOD1, FLACC1, FLNA, FLT4, FN1, FUCA1, FUCA2, GANAB, GC, GDI2, GGH, GKN1, GNB1, GOLM1, GSN, GUCA2A, HABP2, HCLS1, HDHD2, HEATR5B, HGFAC, HK1, HLA-A, HPD, HRG, HSBP1L1, HSPA4, HSPA5, HSPA8, HSPB1, HSPG2, ICAM3, IGFALS, IGFBP1, IGFBP2, IGFBP5, IL6R, IL6ST, ILK, INF2, INHBE, IQGAP2, ITGA2, ITGA2B, ITGB3, ITIH1, ITIH2, ITIH3, ITIH4, KDM5B, KIF21A, KIF5B, KIT, KLKB1, KNG1, KPNB1, KRT10, KRT2, KRT9, LAMA2, LBP, LCP2, LDHA, LGALS3BP, LILRA2, LILRA3, LILRB5, LPA, LRG1, LRRFIP2, LRRIQ1, LTBP1, LUM, LY75, LYVE1, LYZ, MARCO, MB, MBL2, MDH1, MINPP1, MMP9, MMRN1, MPP1, MRC1, MRC2, MSLN, MSN, MYH9, MYL6, NAGLU, NAP1L1, NAPRT, NARS1, NEO1, NEXN, NHLRC2, NID1, NOS1AP, NPEPPS, NRCAM, OAF, OIT3, OLFM2, OMD, P4HB, PAM, PARD3, PCDH12, PCOLCE, PCYOX1, PDCD6IP, PDE5A, PDGFRB, PDIA3, PDIA6, PDLIM1, PDLIM5, PDLIM7, PECAM1, PEF1, PEPD, PGD, PGLYRP2, PGM1, PIGR, PKHD1L1, PKM, PLA2G7, PLD4, PLEC, PLG, PLXDC2, PLXND1, PON1, POSTN, PPARGC1A, PRCP, PRDM1, PRDX2, PRG4, PRKACA, PRKAR1A, PRKCD, PRKG1, PROS1, PSAP, PSMD11, PSTPIP2, PTK7, PTPRM, PZP, QSOX1, RAB7A, RAP1GAP2, RARG, RASA3, RBP4, REG1A, RENBP, RGS10, ROBO4, ROCK2, RSU1, S100A8, S100A9, SAA2-SAA4, SACS, SBSN, SCGB1A1, SELL, SELP, SEPTIN6, SEPTIN7, SERPINA1, SERPINA11, SERPINA3, SERPINA4, SERPINA6, SERPINC1, SERPIND1, SERPINF1, SERPING1, SHBG, SLC4A7, SLK, SMPDL3A, SND1, SNED1, SOD3, SPP2, ST6GALNAC1, SYT2, TAGLN, TCN2, TF, TFF1, TGFBI, TGOLN2, THBS1, THBS4, TIE1, TIMD4, TJP2, TNC, TNN, TNXB, TOP1, TPM2, TPM4, TPP2, TTR, TUBB1, UBA1, UGGT1, UGP2, UMOD, UNC13D, UROD, USP5, VASP, VBP1, VCAM1, VCL, VCP, VWF, WARS1, XPNPEP1, XPNPEP2, ZNF711, ZYX
Column: ADVS-9-2201212-s001.xlsx-targets_and_sources-Unnamed_5
Caption: Supporting Information  Click here for additional data file

Genes (396): A1BG, A2M, AARS1, ACE, ACTN1, ACTN4, ACTR2, ADA2, ADAMTSL2, ADGRF5, ADIPOQ, AFM, AGA, AGT, AHNAK, AHSG, AK1, AMBP, AMY2A, ANG, ANXA4, AOC3, AP1B1, APEH, APOA1, APOA2, APOB, APOC3, APOC4, APOD, APOE, APOF, APOH, APOL1, APOM, APP, ARHGAP18, ARPC1B, ASAP2, ATIC, ATRN, AZGP1, B3GNT2, BIN2, BLMH, BST1, BTD, BUB3, C1QA, C1QC, C1R, C1RL, C1S, C3, C4A, C4BPA, C5, C6, C7, C8A, C8B, C8G, C9, CA1, CACYBP, CALCOCO2, CALD1, CALM1, CALR, CAPN1, CARMIL1, CAT, CCS, CCT2, CCT3, CCT4, CCT7, CD109, CD163, CD5L, CD84, CDH1, CDH17, CDH2, CDH5, CETP, CFB, CFH, CFHR1, CFI, CFP, CHAD, CHI3L1, CHIT1, CHL1, CIRSR, CLEC3B, CLGN, CLTA, CLTC, CNDP1, CNN2, CNST, CNTN3, CNTN4, COL1A1, COL6A1, COL6A3, COLEC11, CORO1C, COTL1, CP, CPA1, CPN1, CPN2, CPQ, CR2, CRLF3, CRTAC1, CRYZ, CSF1R, CSPG4, CSRP1, CTBS, CTSD, CTSZ, CTTN, DAAM1, DAPP1, DCTN1, DIAPH1, DLGAP5, DMD, DPP4, DSC2, DSG2, DTD1, DYNC1H1, ECM1, EEF2, EFEMP1, ENPP2, ENTPD5, ERAP1, ERAP2, F10, F12, F13A1, F2, F5, F8, F9, FAF2, FAM161A, FASN, FCGBP, FCN1, FCRL5, FERMT3, FETUB, FGA, FGL1, FGL2, FHOD1, FLACC1, FLNA, FLT4, FN1, FUCA1, FUCA2, GANAB, GARS1, GC, GDI2, GGH, GKN1, GNB1, GOLM1, GSN, GUCA2A, HABP2, HCLS1, HDHD2, HEATR5B, HGFAC, HK1, HLA-A, HPD, HRG, HSBP1L1, HSPA4, HSPA5, HSPA8, HSPB1, HSPG2, ICAM3, IGFALS, IGFBP1, IGFBP2, IGFBP5, IL6R, IL6ST, ILK, INF2, INHBE, IQGAP2, ITGA2, ITGA2B, ITGB3, ITIH1, ITIH2, ITIH3, ITIH4, KDM5B, KIF21A, KIF5B, KIT, KLKB1, KNG1, KPNB1, KRT10, KRT2, KRT9, LAMA2, LBP, LCP2, LDHA, LGALS3BP, LILRA2, LILRB5, LPA, LRG1, LRRFIP2, LRRIQ1, LTBP1, LUM, LY75, LYVE1, LYZ, MARCO, MB, MBL2, MDH1, MINPP1, MMP9, MMRN1, MPP1, MRC1, MRC2, MSLN, MSN, MYH9, MYL6, NAGLU, NAP1L1, NAPRT, NARS1, NEO1, NEXN, NHLRC2, NID1, NOS1AP, NPEPPS, NRCAM, OAF, OIT3, OLFM2, OMD, P4HB, PAM, PARD3, PCDH12, PCOLCE, PCYOX1, PDCD6IP, PDE5A, PDGFRB, PDIA3, PDIA6, PDLIM1, PDLIM5, PDLIM7, PECAM1, PEF1, PEPD, PGD, PGLYRP2, PGM1, PIGR, PKHD1L1, PKM, PLA2G7, PLD4, PLEC, PLG, PLXDC2, PLXND1, PON1, POSTN, PPARGC1A, PRCP, PRDM1, PRDX2, PRG4, PRKACA, PRKAR1A, PRKCD, PRKG1, PROS1, PSAP, PSMD11, PSTPIP2, PTK7, PTPRM, PZP, QSOX1, RAB7A, RAP1GAP2, RARG, RASA3, RBP4, REG1A, RENBP, RGS10, ROBO4, ROCK2, RSU1, S100A8, S100A9, SAA2-SAA4, SACS, SARS1, SBSN, SCGB1A1, SELL, SELP, SEPTIN2, SEPTIN6, SEPTIN7, SERPINA1, SERPINA11, SERPINA3, SERPINA4, SERPINA6, SERPINC1, SERPIND1, SERPINF1, SERPING1, SHBG, SLC4A7, SLK, SMPDL3A, SND1, SNED1, SOD3, SPP2, ST6GALNAC1, SYT2, TAGLN, TCN2, TF, TFF1, TGFBI, TGOLN2, THBS1, THBS4, TIE1, TIMD4, TJP2, TNC, TNN, TNXB, TOP1, TPM2, TPM4, TPP2, TTR, TUBB1, UBA1, UGGT1, UGP2, UMOD, UNC13D, UROD, USP5, VASP, VBP1, VCAM1, VCL, VCP, VWF, WARS1, XPNPEP1, XPNPEP2, ZNF711, ZYX
Column: ADVS-9-2201212-s001.xlsx-targets_and_sources-Unnamed_6
Caption: Supporting Information  Click here for additional data file

Genes (76): A2M, ABCA7, ACE, ADAM10, AGER, APBB1, APH1A, APOE, APP, ARID5B, BECN1, BIN1, CASP3, CASP7, CASP8, CASP9, CASS4, CD2AP, CD33, CD36, CDK5, CLU, CR1, CREB1, DSG2, ERN1, FADD, FAS, FCGR2B, FERMT2, GRIN2A, GSK3B, HDAC6, IDE, IL1B, INPP5D, ITPR1, ITPR2, ITPR3, LILRB2, LPL, LRP1, LRRK2, MADD, MAPK1, MAPK3, MEF2C, NCSTN, NFAT5, NR1H3, PICALM, PIK3CA, PIWIL2, PIWIL3, PIWIL4, PLAU, PPARG, PRNP, PSEN1, PSEN2, PSENEN, PTGS1, PTK2B, RIN3, SIRT1, SNCA, SORL1, SOX2, SQSTM1, TERT, TLR2, TLR4, TNF, TNFRSF1A, UBQLN1, ZYX
Column: ADVS-9-2201212-s001.xlsx-targets_and_sources-M-IPAD_model
Caption: Supporting Information  Click here for additional data file

Genes (182): A2M, ACE, ACTN1, ACTN4, ADA2, ADIPOQ, AGT, AHSG, AMBP, ANXA4, AOC3, AP1B1, APOA1, APOA2, APOB, APOC3, APOE, APOH, APP, AZGP1, BST1, C1QA, C1QC, C1R, C1RL, C1S, C3, C4A, C4BPA, C5, C6, C7, C8A, C8B, C8G, C9, CALCOCO2, CALR, CAT, CD109, CD163, CD5L, CD84, CDH1, CDH17, CDH2, CDH5, CETP, CFB, CFH, CFHR1, CFI, CFP, CHL1, CLTA, CLTC, CNTN3, CNTN4, COL1A1, COL6A1, COL6A3, CORO1C, COTL1, CR2, CRLF3, CSF1R, CTSD, CTSZ, DPP4, DSC2, DSG2, ENPP2, ERAP1, ERAP2, F2, F5, F8, FAF2, FCN1, FCRL5, FERMT3, FGA, FLNA, FN1, GSN, HABP2, HLA-A, HRG, HSBP1L1, HSPA5, HSPB1, HSPG2, ICAM3, IGFALS, IL6R, IL6ST, ILK, ITGA2, ITGA2B, ITGB3, ITIH1, ITIH4, KIT, KNG1, LAMA2, LBP, LCP2, LGALS3BP, LILRA2, LILRB5, LRG1, LTBP1, LY75, LYVE1, MARCO, MB, MBL2, MMP9, MMRN1, MPP1, MRC2, MSLN, MSN, MYH9, NEO1, NID1, NRCAM, OMD, PARD3, PCDH12, PDCD6IP, PDE5A, PDGFRB, PDIA3, PDLIM5, PDLIM7, PIGR, PKM, PLA2G7, PLG, POSTN, PPARGC1A, PRDX2, PRKACA, PRKAR1A, PRKCD, PSMD11, PTK7, PTPRM, RAB7A, RARG, RBP4, ROCK2, S100A8, S100A9, SACS, SCGB1A1, SELL, SELP, SEPTIN6, SEPTIN7, SERPINA1, SERPINA3, SERPIND1, SERPING1, SLK, TGFBI, THBS1, THBS4, TIE1, TIMD4, TNC, TNN, TNXB, TOP1, UMOD, UNC13D, VCAM1, VCL, VCP, VWF, ZYX
Column: ADVS-9-2201212-s001.xlsx-targets_and_sources-Unnamed_15; ADVS-9-2201212-s001.xlsx-targets_and_sources-Unnamed_16
Caption: Supporting Information  Click here for additional data file

Paper: PMC9376815
